Paper: PMC9674730
Source: Rummagene, which extracts columns of genes from supplementary tables. Genes are given as human symbols even where the study used another organism, and not in the table's order.

Column: 10875_2022_1325_MOESM1_ESM.docx-0-Antigen
Caption: for clinical management of COVID-19 [16]. Data on treatment are reported in Supplemental Table **S1**  Supplementary file1 (DOCX 521 KB)
Genes (9): ANPEP CD14 CD33 CEACAM8 FCGR1A FUT4 IL3RA PTPRC THBD

Column: 10875_2022_1325_MOESM1_ESM.docx-1-Antigen
Caption: for clinical management of COVID-19 [16]. Data on treatment are reported in Supplemental Table **S1**  Supplementary file1 (DOCX 521 KB)
Genes (5): CD19 CD4 CD8A NCAM1 PTPRC

Column: 10875_2022_1325_MOESM1_ESM.docx-2-Antigen
Caption: for clinical management of COVID-19 [16]. Data on treatment are reported in Supplemental Table **S1**  Supplementary file1 (DOCX 521 KB)
Genes (6): CCR6 CCR7 CD4 CD8A CXCR3 CXCR5

Column: 10875_2022_1325_MOESM1_ESM.docx-4-Antigen
Caption: for clinical management of COVID-19 [16]. Data on treatment are reported in Supplemental Table **S1**  Supplementary file1 (DOCX 521 KB)
Genes (5): CD14 CD19 CD27 CD38 PTPRC
